Source: Rummagene, which extracts columns of genes from supplementary tables. Genes are given as human symbols even where the study used another organism, and not in the table's order.

Genes (43): ATM ATR AURKA AURKB BUB1 CDH11 CDH5 CEP164 CNTRL CPAP DDR2 DYNC1H1 DYNC1I2 DYNLRB1 ECT2 HAUS1 HAUS3 HAUS6 HSPA1A KIF11 KIF15 KIF18A KIF20A KIF24 LIMK2 MAU2 MPP2 MPP3 MYLK MYO10 MYO15A MYO9B NEK4 NEK6 PAFAH1B1 PARP1 PARP6 PEAK1 PLK4 PRC1 SGO1 TESK1 WASL
Column: ijms-24-03733.nxml--Proteins
Caption: had undergone cytokinesis failure [73]. These putative regulators of centrosome clustering are summarized in **Table 1**  Regulators of clustering of supernumerary centrosomesCENP-TINCENPMAD2MPS1NDC80RCC1SKA1SKA2SKA3SPC24SPC25SPINDLYSurvivinASPMCKAP5/ch-TOGCLIP-170FESHURPTACCMAST1MAST4TPX2TubulinCERT1KCC2GIFT52IFT88LGNMLKLPRPS1TSSK6CAMK2αCAMK2δCDK1/2ILKLATS1MAP3K7MAP3K11MAP4K5MARK3MASTLMERTKp53PIK3CβPIP4K2βPIP4K2γPP2A-AαSTAT3STK10STK33TAOK1TAOK2TRPM7TSSK2TSSK3APC/CAPC3/CDC27APC5APC6/CDC16APC8/CDC23APC10APC11FBX4Polyubiquitin-CUSP8USP28USP31USP54

Genes (47): ANAPC10 ANAPC11 ANAPC5 ASPM CENPT CERT1 CLIP1 DLGAP5 FBXO4 FES GPSM2 IFT52 IFT88 ILK INCENP LATS1 MAP3K11 MAP3K7 MAP4K5 MARK3 MAST1 MAST4 MASTL MERTK MLKL NDC80 PRPS1 RCC1 SKA1 SKA2 SKA3 SPC24 SPC25 STAT3 STK10 STK33 TAOK1 TAOK2 TPX2 TRPM7 TSSK2 TSSK3 TSSK6 USP28 USP31 USP54 USP8
Column: ijms-24-03733.nxml--Proteins_1

Paper: PMC9959281
